Source: Rummagene, which extracts columns of genes from supplementary tables. Genes are given as human symbols even where the study used another organism, and not in the table's order.

Genes (21): AGR2 ALPI ASRGL1 AZU1 CHI3L1 ENTPD1 FCGBP GOLM1 ITIH1 MMP8 MNDA MUC5B NHERF2 NID2 ORM2 PADI4 PROM1 PTX3 RNASE3 S100P SERPINB6
Column: mmc2.xlsx-Feuil1-Unnamed_4
Caption: in grade I, 5 in grade II, and 33 in grade III (Figure 1B; **Table S2**)  Table S2. Specific identified proteins found in each group (i.e., from normal sentinel nodes to grades I–III) after shotgun proteomics, related to Figure 1B

Genes (5): ECM1 GIMAP1 PLEK PLIN1 PLIN4
Column: mmc2.xlsx-Feuil1-Unnamed_7

Genes (32): ADD3 CDC42 CSDE1 DNAJB1 EBNA1BP2 EEF1B2 GLUL GTPBP4 HDAC1 HUWE1 MCCC2 MCM7 MTA2 NOTUM PRPF40A PRRC2A RANBP1 RBP1 RPL36 SDHA SLC1A5 SMAP2 SMC3 SMU1 SNW1 SRP14 SUCLG2 SUGT1 TARS1 TP53BP1 UBE2M YBX2
Column: mmc2.xlsx-Feuil1-Unnamed_10

Genes (46): AGR2 ANXA1 ANXA11 ANXA3 ANXA4 ANXA5 APOA4 ASRGL1 AZU1 C3 CAPS CP CTSG DCD ELANE FLOT1 FTH1 GOLM1 GPI GSTP1 HK3 ITIH1 LCN2 LDHA LGALS3 LTF LYZ MNDA MPO MUC5B MYOF PADI4 PGK1 PHGDH PKM PROM1 RNASE3 S100A11 S100A8 S100A9 S100P SERPINA1 SERPINB1 SERPINB6 TKT TPI1
Column: mmc6.xlsx-Clusters-Unnamed_3
Caption: (Figure 2A). Cluster 1, representing overexpressed proteins in grade I SLNs, contains 47 proteins (**Data S2**)  Data S2. List of proteins identified in clusters 1–3 of sentinel nodes in hierarchical clustering, related to Figure 2

Genes (15): ADD1 CLU CNN1 COL4A2 HMGA1 KHDRBS1 MYH11 PDLIM7 PLIN1 PSMC3 RBM25 STIM1 TMED9 TPP1 TRA2A
Column: mmc6.xlsx-Clusters-Unnamed_8

Genes (103): AARS1 ACAA2 ADAR ADD3 ALDOA ATIC CAND1 CBX3 CCT2 CCT3 CCT4 CCT5 CCT6A CCT8 CDC42 CTNNB1 DDX21 DDX46 DDX5 DECR1 DHX15 DHX9 DSP DUT EEF1B2 EEF1D EEF1G EIF2S1 EIF3A EIF3G EIF4A1 EIF4G1 ELAVL1 FKBP4 FUS GAPDH GBP1 GTF2I HLA-DRB1 HNRNPA2B1 HSP90AA1 HSP90AB1 HSPA4 HSPA8 HSPA9 HSPD1 HSPH1 ICAM3 IDH2 ILF2 IMPDH2 KHSRP MCM3 MDH2 MTHFD1 PLCG2 PPIB PRKDC PYGB RAN RANBP1 RBM14 RBM39 RBMX RBP1 RELA RPL13 RPL21 RPL23A RPL34 RPL35 RPL36 RPL7A RPS13 RPS15A RPS25 RPS8 RUVBL2 SARNP SDHA SF3B2 SGPL1 SLC1A5 SMARCC2 SMC3 SNRNP70 STAT1 STMN1 SYNCRIP TARDBP TARS1 TBCA THRAP3 TIA1 TP53BP1 TRIM28 TUBB UBA2 UBAP2L USP5 WARS1 XRCC5 ZNF207
Column: mmc6.xlsx-Clusters-Unnamed_13

Genes (16): CD209 COL1A1 CORO1B DDAH2 EHD4 GSDMD H1-0 HMOX1 IQGAP1 LASP1 PARK7 PEPD PRDX1 SIGLEC1 SNTB2 SNX2
Column: mmc6.xlsx-Clusters-Unnamed_18

Genes (814): A2M AARS1 ABHD14B ACAA2 ACADVL ACAT1 ACAT2 ACIN1 ACLY ACO2 ACP1 ACTL6A ACTN1 ACTN4 ACTR2 ACTR3 ADAR ADD1 AEBP1 AGR2 AHCY AHNAK AIP AK2 AKAP12 AKR1A1 AKR1B1 AKR7A2 ALDH1A1 ALDH1A2 ALDH2 ALDH9A1 ALDOA ALDOC ANK1 ANP32A ANXA1 ANXA11 ANXA3 ANXA4 ANXA5 ANXA6 ANXA7 AOC3 AP3D1 APCS APEX1 API5 APMAP APOA1 APOA2 APOA4 APOE APRT ARCN1 ARF4 ARF5 ARHGAP1 ARHGDIA ARHGDIB ARHGEF1 ARHGEF2 ARPC1B ARPC2 ARPC3 ASRGL1 ASS1 ATIC ATP1A1 ATP2A2 ATP2B4 ATP5F1A ATP5F1B ATP5PO ATP6V1A ATXN2L AZU1 B2M BASP1 BCLAF1 BGN BLVRA BLVRB BPI C3 CA2 CAD CALD1 CALR CAND1 CANX CAP1 CAPG CAPN1 CAPNS1 CAPS CAPZA1 CAPZA2 CAPZB CARS1 CAT CAVIN1 CAVIN3 CBX3 CCAR1 CCAR2 CCT2 CCT3 CCT4 CCT5 CCT6A CCT7 CCT8 CD248 CD74 CDC37 CDH13 CFB CFH CFL1 CHCHD3 CHMP4A CKAP4 CKB CLIC1 CLTA CLTC CLU CNDP2 CNN1 CNN3 COL12A1 COL14A1 COL15A1 COL18A1 COL1A1 COL1A2 COL21A1 COL3A1 COL4A2 COL6A1 COL6A2 COL6A3 COPA CORO1A CORO1B CORO1C COTL1 CP CPNE1 CPNE3 CRYZ CS CSE1L CSK CSRP1 CSTB CTBP1 CTNNB1 CTNND1 CTSD CTSG CTSZ CTTN CYBB CYFIP2 DARS1 DBN1 DBNL DCD DCN DCXR DDAH1 DDAH2 DDI2 DDOST DDX1 DDX17 DDX21 DDX23 DDX42 DDX46 DDX5 DECR1 DEK DES DHX15 DHX9 DKC1 DLD DLST DNAJB1 DNAJC8 DNM2 DPYSL2 DPYSL3 DSP DUT DYNC1H1 ECM1 EEA1 EEF1B2 EEF1D EEF1G EEF2 EFHD2 EHD2 EIF2S1 EIF3A EIF3B EIF3G EIF3L EIF4A1 EIF4A3 EIF4B EIF4G1 EIF4H ELANE ELAVL1 EMD EMILIN1 ENO1 ENO2 ENTPD1 EPPK1 EPRS1 ERP44 ESD ESYT1 ETFA ETFB ETHE1 EWSR1 EZR F13A1 F2 FABP5 FAF2 FAM120A FARSA FARSB FASN FAU FBL FBLN5 FBN1 FEN1 FERMT3 FGA FGB FGG FH FHL1 FKBP3 FKBP4 FLII FLNA FLNB FLNC FLOT1 FLOT2 FLYWCH2 FN1 FSCN1 FTH1 FTL FUBP1 FUS G3BP1 GALK1 GANAB GAPDH GATD3 GBP1 GCN1 GDI2 GET3 GIMAP4 GLIPR2 GLOD4 GLS GLUL GNG12 GOLGA2 GOLM1 GOT2 GPI GPX1 GSR GSS GSTP1 GTF2I H1-0 H1-10 H1-4 H1-5 H3-7 H4C1 HADHA HADHB HBB HBD HCFC1 HCLS1 HDGF HDLBP HK1 HK3 HLA-A HLA-B HLA-C HLA-DRB1 HMGA1 HMGB1 HMGB2 HMGN1 HMGN4 HNRNPA0 HNRNPA2B1 HNRNPA3 HNRNPAB HNRNPD HNRNPF HNRNPH1 HNRNPH3 HNRNPK HNRNPL HNRNPM HNRNPR HNRNPU HNRNPUL1 HP HP1BP3 HSD17B10 HSD17B4 HSP90AA1 HSP90AB1 HSP90B1 HSPA2 HSPA4 HSPA5 HSPA8 HSPA9 HSPB1 HSPB6 HSPD1 HSPG2 HSPH1 HYOU1 IARS1 IDH1 IDH2 IDH3A IFI16 IL16 ILF2 ILF3 ILK IMMT IMPDH2 IQGAP1 IQGAP2 ISLR ISOC1 IST1 ITGA6 ITGAM ITGAV ITGB1 ITGB2 ITIH2 KANK2 KARS1 KHDRBS1 KHSRP KIF5B KPNB1 KRT18 KTN1 LAMA1 LAMA4 LAMA5 LAMB1 LAMB2 LAMC1 LAP3 LASP1 LBR LCN2 LCP1 LDHA LDHB LEMD2 LGALS1 LGALS3 LGALS3BP LIMA1 LMAN1 LMNA LMNB1 LMNB2 LMOD1 LPP LRG1 LRPAP1 LRPPRC LRRC47 LRRC59 LRRFIP1 LTA4H LTF LUC7L2 LUM LYPLA1 LYZ MACROH2A1 MACROH2A2 MAOB MAP4 MAPK1 MAPRE1 MARCKS MARCKSL1 MAT2A MAT2B MATR3 MCM3 MCM6 MDH1 MDH2 MECP2 MMP9 MOGS MPO MSN MT-CO2 MTDH MTHFD1 MTREX MVP MYH10 MYH11 MYH14 MYH9 MYL6 MYL9 MYLK MYO18A MYO1C MYOF NAGK NANS NAP1L4 NDUFS1 NES NHERF1 NID1 NID2 NMT1 NOLC1 NONO NOP56 NOP58 NOTUM NPM1 NSF NUCB1 NUCLEOLIN NUDC NUMA1 NUP210 OGN ORM2 P4HA1 P4HA2 P4HB PA2G4 PABPN1 PADI4 PAICS PALLD PARK7 PARP1 PARVA PAXX PCBP1 PCBP2 PCMT1 PDAP1 PDCD4 PDCD6IP PDHA1 PDIA3 PDIA4 PDIA6 PDLIM1 PDLIM3 PDLIM4 PDLIM5 PDLIM7 PEBP1 PEPD PFN1 PGD PGK1 PGLS PGM2 PGM5 PGRMC1 PGRMC2 PHB1 PHB2 PHGDH PITRM1 PKM PLAA PLEC PLG PLIN3 PLIN4 PML PNN PNP PPIA PPIB PPP1CA PPP1R12A PPP2R1A PRDX1 PRDX2 PRDX3 PRDX4 PRDX5 PRDX6 PRELP PRKCSH PRKDC PRPF19 PRPF6 PRPF8 PRRC2C PRSS3 PSMA1 PSMA3 PSMA4 PSMB1 PSMB10 PSMB2 PSMB6 PSMC2 PSMC4 PSMC6 PSMD2 PSMD3 PSMD9 PSME1 PTBP1 PTGES3 PTK7 PTMA PTPN6 PTPRC PYGB QSOX1 RAB10 RAB14 RAB5C RAB7A RAB8A RAB8B RACK1 RAD23B RALY RAN RAVER1 RBM14 RBM25 RBM39 RBMX RBP1 RCC1 RCC2 RELA RFTN1 RNASE2 RNH1 RPA1 RPL10A RPL11 RPL12 RPL13 RPL14 RPL15 RPL18 RPL19 RPL21 RPL22 RPL23 RPL23A RPL24 RPL26 RPL27 RPL27A RPL28 RPL29 RPL3 RPL31 RPL34 RPL35 RPL35A RPL38 RPL4 RPL5 RPL6 RPL7 RPL7A RPL8 RPL9 RPLP2 RPN1 RPS11 RPS12 RPS13 RPS14 RPS15A RPS18 RPS19 RPS2 RPS20 RPS23 RPS25 RPS28 RPS3 RPS3A RPS5 RPS6 RPS7 RPS8 RPS9 RPSA RRBP1 RSL1D1 RSU1 RUVBL1 RUVBL2 S100A11 S100A4 S100A6 S100A8 S100A9 SAMHD1 SAR1A SARNP SEC16A SEC22B SEC23A SEC24C SEC31A SELENBP1 SERBP1 SERPINA1 SERPINA3 SERPINB1 SERPINB6 SERPINC1 SERPINH1 SF3A1 SF3B1 SF3B2 SF3B3 SFN SFPQ SFXN1 SGCD SGPL1 SH3BGRL SH3BGRL3 SH3GLB1 SHMT2 SLC1A5 SLMAP SMARCA4 SMC1A SMTN SND1 SNRNP200 SNRNP70 SNRPA1 SNRPD2 SNTB2 SNX2 SOD2 SON SORBS1 SORD SPATA7 SPIN1 SPTAN1 SPTB SPTBN1 SRI SRM SRP72 SRRM2 SRRT SRSF1 SRSF3 SRSF6 SRSF7 SRSF9 SSRP1 STAT1 STIM1 STIP1 STK4 STMN1 STOM STOML2 STX12 STX7 STXBP2 SUB1 SUPT16H SWAP70 SYNCRIP SYNPO2 TAGLN TAGLN2 TALDO1 TARDBP TARS1 TBCA TCOF1 TCP1 TES TF TFRC TGFB1I1 TGFBI TGM2 THRAP3 TIA1 TJP1 TKT TLN1 TLN2 TMED10 TMED9 TMEM109 TMPO TMSB4X TNC TNS1 TNXB TOP2B TOR1AIP1 TP53BP1 TPI1 TPM1 TPM2 TPM4 TPPP3 TPR TRA2B TRIM28 TSTD1 TUBA4A TUBB TUBB4B TUFM TXN TXNDC5 TYMP U2AF1 UBA1 UBA2 UBAP2L UBE2I UBE2V2 UBTF UFL1 UGDH UQCRC1 USP5 VAPA VARS1 VASP VAT1 VCAN VCL VCP VDAC2 VIM VTN VWF WARS1 WDR1 WFS1 XRCC5 XRCC6 XRN2 YARS1 YBX1 YBX2 YLPM1 YWHAB YWHAE YWHAG YWHAZ ZC3H18 ZC3H4 ZC3HAV1 ZNF207 ZYX
Column: mmc7.xlsx-Matrix_filtered-Gene_names
Caption: one of the four defined groups (2/3 of valid values), 913 proteins were obtained (**Data S3**)  Data S3. List of proteins identified by shotgun proteomics in EC and normal tissue, related to Figure 4

Genes (72): AGR2 AK2 AKR1A1 ALDH9A1 ANXA11 ANXA3 APEX1 ARCN1 ARHGDIB ARPC1B ASRGL1 ATP5PO CAPG CAPZB CORO1A CTSG CYBB DDAH1 DDOST DLST EEF1D EFHD2 ELANE ENO1 EZR FLNB FLOT1 FLOT2 GDI2 GOLGA2 GOLM1 H4C1 HADHB HMGN1 HNRNPA3 HNRNPH3 IDH1 IQGAP2 LAP3 LCP1 LRRFIP1 LTF LYZ MMP9 MPO OGDH PADI4 PDCD4 PGD PGK1 PLIN3 PML PNP PRDX1 PSMB1 PSME1 PTBP1 PTX3 RPS5 RUVBL2 S100A8 S100A9 SARNP SEC22B SERPINB1 SF3B1 SOD2 STOM TAGLN2 TPPP3 UBA1 UBB
Column: mmc4.xlsx-Feuil1-Unnamed_1
Caption: survival of ovarian cancer.30 An analysis with a FDR of 0.01 is presented in **Table S4**  Table S4. Identified proteins found in clusters 1–3, corresponding to grades I–III EC, after shotgun proteomics, related to Figure 4

Genes (19): AIP ASS1 ATP6V1A CPNE3 FAU FKBP4 FTL IARS1 LAMA1 LAMB1 LMAN1 MCM6 NUP210 PAICS PDHA1 PSMC6 PTK7 RPL26 RPL3
Column: mmc4.xlsx-Feuil1-Unnamed_4

Genes (37): AEBP1 ALDH2 ALDOA ALDOC APOA2 ATP1A1 CANX CCAR1 COL12A1 CTNNB1 EEF1B2 EWSR1 FH FN1 GET3 GLOD4 GLUL GSS ITIH2 NOTUM P4HA1 P4HA2 PDAP1 PEBP1 PSMA3 PSMC4 PYGB RBP1 RPS3A SF3A1 SGPL1 SNRPD2 SULT1A4 USP5 VDAC2 YBX1 YBX2
Column: mmc4.xlsx-Feuil1-Unnamed_7

Genes (894): A2M AARS1 ABHD14B ACAA2 ACADM ACADVL ACAT1 ACAT2 ACIN1 ACLY ACO2 ACTL6A ACTN1 ACTN4 ACTR2 ACTR3 ADAR ADD1 ADD3 AGR2 AHCY AHNAK AIP AK2 AKR1A1 AKR1B1 AKR7A2 ALDH16A1 ALDH1A1 ALDH2 ALDH9A1 ALDOA ALDOC ANK1 ANP32A ANP32E ANXA1 ANXA11 ANXA3 ANXA4 ANXA5 ANXA6 ANXA7 AOC3 AP3D1 APCS APEX1 API5 APMAP APOA1 APOA2 APOA4 APOB APOE APRT ARCN1 ARF4 ARF5 ARHGAP1 ARHGAP17 ARHGDIA ARHGDIB ARHGEF1 ARHGEF2 ARPC1B ARPC2 ARPC3 ASAH1 ASRGL1 ATIC ATP1A1 ATP2A2 ATP2A3 ATP2B4 ATP5F1A ATP5F1B ATP5PO ATP6V1A ATXN2L AZU1 B2M BANK1 BASP1 BCLAF1 BGN BIN1 BLVRA BLVRB BPI C3 CA1 CA2 CAD CALD1 CALR CAND1 CANX CAP1 CAPG CAPN1 CAPNS1 CAPS CAPZA1 CAPZA2 CAPZB CARS1 CAT CAVIN1 CAVIN3 CBX3 CCAR1 CCAR2 CCDC9 CCT2 CCT3 CCT4 CCT5 CCT6A CCT7 CCT8 CD209 CD74 CDC37 CDC42 CFB CFH CFL1 CHCHD3 CHI3L1 CHMP4A CKAP4 CKB CLIC1 CLTA CLTC CLU CNDP2 CNN1 CNN2 CNN3 COL12A1 COL14A1 COL15A1 COL18A1 COL1A1 COL1A2 COL3A1 COL4A2 COL6A1 COL6A2 COL6A3 COPA COPB2 CORO1A CORO1B CORO1C COTL1 CP CPNE1 CPNE3 CRLF3 CRYZ CS CSDE1 CSE1L CSK CSRP1 CSTB CTBP1 CTNNB1 CTNND1 CTSD CTSG CTSZ CTTN CYBB CYFIP2 CYRIB DARS1 DBN1 DBNL DCD DCN DCPS DCTN2 DCXR DDAH2 DDI2 DDOST DDX1 DDX17 DDX21 DDX23 DDX42 DDX46 DDX5 DECR1 DEF6 DES DHX15 DHX9 DKC1 DLD DLST DNAJB1 DNAJC8 DNM2 DOCK2 DPYSL2 DPYSL3 DSP DUT DYNC1H1 EBNA1BP2 ECM1 EEF1B2 EEF1D EEF1G EEF2 EFHD2 EHD2 EHD4 EIF2S1 EIF3A EIF3B EIF3G EIF3L EIF4A1 EIF4A3 EIF4B EIF4G1 EIF4H ELANE ELAVL1 EMD EMILIN1 EML4 ENO1 ENO2 ENTPD1 EPB41 EPB41L2 EPRS1 ERP44 ESD ESYT1 ETFA ETFB ETHE1 EVL EWSR1 EZR F13A1 F2 FABP5 FAM120A FARSA FARSB FASN FAU FBL FBLN5 FBN1 FCGBP FEN1 FERMT3 FGA FGB FGG FH FKBP3 FKBP4 FLII FLNA FLNB FLNC FLOT1 FLOT2 FLYWCH2 FMNL1 FN1 FNBP1 FSCN1 FTH1 FTL FUBP1 FUS FYB1 G3BP1 GALK1 GANAB GAPDH GATD3 GBP1 GCA GCN1 GDI2 GET3 GIMAP4 GLIPR2 GLOD4 GLS GLUL GMIP GNG12 GOLM1 GOT2 GPI GPX1 GSDMD GSR GSS GSTO1 GSTP1 GTF2I GTPBP4 H1-0 H1-10 H1-4 H1-5 H3-7 H4C1 HADHA HADHB HBB HBD HCFC1 HCLS1 HDAC1 HDGF HDLBP HK1 HK3 HLA-A HLA-B HLA-C HLA-DQB1 HLA-DRA HLA-DRB1 HMGA1 HMGB1 HMGB2 HMGN1 HMGN4 HMOX1 HNRNPA0 HNRNPA2B1 HNRNPA3 HNRNPAB HNRNPD HNRNPF HNRNPH1 HNRNPH3 HNRNPK HNRNPL HNRNPM HNRNPR HNRNPU HNRNPUL1 HP HP1BP3 HSD17B10 HSD17B4 HSP90AA1 HSP90AB1 HSP90B1 HSPA4 HSPA5 HSPA8 HSPA9 HSPB1 HSPB6 HSPD1 HSPG2 HSPH1 HUWE1 HYOU1 IARS1 ICAM3 IDH1 IDH2 IDH3A IFI16 IL16 ILF2 ILF3 ILK IMMT IMPDH2 IQGAP1 IQGAP2 ISOC1 IST1 ITGA6 ITGAM ITGB1 ITGB2 ITIH1 ITIH2 KARS1 KCTD12 KHDRBS1 KHSRP KIF5B KPNB1 KRT18 KTN1 LAMA4 LAMA5 LAMB1 LAMB2 LAMC1 LAMP1 LAP3 LASP1 LBR LCN2 LCP1 LDHA LDHB LEMD2 LGALS1 LGALS3 LGALS3BP LIMA1 LMNA LMNB1 LMNB2 LMOD1 LPP LRPPRC LRRC47 LRRC59 LRRFIP1 LSP1 LTA4H LTF LUC7L2 LUM LYN LYPLA1 LYZ MACROH2A1 MACROH2A2 MAOB MAP4 MAPK1 MAPRE1 MARCKS MARCKSL1 MAT2A MAT2B MATR3 MCCC2 MCM3 MCM6 MCM7 MDH1 MDH2 MECP2 MMP8 MMP9 MMRN1 MNDA MOGS MPO MRE11 MS4A1 MSN MT-CO2 MTA2 MTDH MTHFD1 MTREX MUC5B MVP MYH10 MYH11 MYH14 MYH9 MYL6 MYLK MYO18A MYO1C MYO1G MYOF NAGK NANS NAP1L4 NDUFA13 NDUFS1 NDUFS3 NES NFKB1 NHERF1 NHERF2 NID1 NID2 NMT1 NOLC1 NONO NOP56 NOP58 NOTUM NPM1 NSF NUCB1 NUCLEOLIN NUDC NUMA1 OGN OPA1 ORM2 P4HB PA2G4 PABPN1 PADI4 PAICS PALLD PARK7 PARP1 PAXX PCBP1 PCBP2 PCMT1 PDAP1 PDCD4 PDCD6IP PDHA1 PDHB PDIA3 PDIA4 PDIA6 PDLIM1 PDLIM3 PDLIM5 PDLIM7 PEBP1 PEPD PFAS PFN1 PGD PGK1 PGLS PGLYRP1 PGM2 PGM5 PGRMC1 PGRMC2 PHB1 PHB2 PHGDH PITRM1 PKM PLAA PLCG2 PLEC PLEK PLG PLIN1 PLIN3 PLIN4 PLPBP PML PNN PNP PPIA PPIB PPP1CA PPP1R12A PPP1R18 PPP1R9B PPP2R1A PRDX1 PRDX2 PRDX3 PRDX5 PRDX6 PRELP PRKCSH PRKDC PROM1 PRPF19 PRPF40A PRPF8 PRRC2A PRRC2C PRSS3 PSMA1 PSMA3 PSMA4 PSMA6 PSMB1 PSMB10 PSMB2 PSMB6 PSMC2 PSMC3 PSMC4 PSMC6 PSMD2 PSMD3 PSMD9 PSME1 PTBP1 PTGES3 PTMA PTPN6 PTPRC PTPRCAP PTX3 PYGB RAB10 RAB14 RAB5C RAB7A RAB8A RAB8B RACK1 RAD23B RALY RAN RANBP1 RASAL3 RAVER1 RBM14 RBM25 RBM39 RBMX RBP1 RCC1 RCC2 RCSD1 RELA RFTN1 RNASE2 RNASE3 RNH1 RPA1 RPL10A RPL11 RPL12 RPL13 RPL14 RPL15 RPL18 RPL19 RPL21 RPL22 RPL23 RPL23A RPL24 RPL26 RPL27 RPL27A RPL28 RPL29 RPL3 RPL31 RPL34 RPL35 RPL35A RPL36 RPL38 RPL4 RPL5 RPL6 RPL7 RPL7A RPL8 RPL9 RPLP2 RPN1 RPS11 RPS12 RPS13 RPS14 RPS15A RPS18 RPS19 RPS2 RPS20 RPS23 RPS25 RPS28 RPS3 RPS3A RPS5 RPS6 RPS7 RPS8 RPS9 RPSA RRBP1 RSL1D1 RSU1 RUVBL1 RUVBL2 S100A11 S100A4 S100A6 S100A8 S100A9 S100P SAMHD1 SAR1A SARNP SDHA SEC16A SEC22B SEC23A SEC24C SEC31A SELENBP1 SERBP1 SERPINA1 SERPINA3 SERPINB1 SERPINB6 SERPINB9 SERPINH1 SF3A1 SF3B1 SF3B2 SF3B3 SFN SFPQ SFXN1 SGPL1 SH3BGRL SH3BGRL3 SH3GLB1 SH3KBP1 SHMT2 SIGLEC1 SIPA1 SLC1A5 SLC25A24 SLC4A1 SMAP2 SMARCC2 SMC1A SMC3 SMU1 SND1 SNRNP200 SNRNP70 SNRPA1 SNRPD2 SNTB2 SNW1 SNX2 SNX6 SOD2 SON SORBS1 SORD SPATA7 SPTA1 SPTAN1 SPTB SPTBN1 SRI SRM SRP14 SRP72 SRRM2 SRRT SRSF1 SRSF3 SRSF6 SRSF7 SRSF9 SSB SSRP1 STAB1 STAT1 STIM1 STIP1 STK10 STK4 STMN1 STOM STOML2 STX12 STX7 STXBP2 SUB1 SUCLG2 SUGT1 SUPT16H SWAP70 SYNCRIP SYNPO2 TAGLN TAGLN2 TALDO1 TAP1 TARDBP TARS1 TBCA TCOF1 TCP1 TES TF TFRC TGFBI TGM2 TGOLN2 THRAP3 TIA1 TJP1 TKT TLN1 TLN2 TMA7 TMED9 TMEM109 TMPO TMSB4X TNC TNS1 TNXB TOP1 TOP2B TOR1AIP1 TP53BP1 TPI1 TPM1 TPM2 TPM4 TPP1 TRA2A TRA2B TRIM28 TSTD1 TUBA4A TUBB TUBB4B TUFM TXN TXNDC5 TYMP U2AF1 U2AF2 UBA1 UBA2 UBAP2L UBE2I UBE2L3 UBE2M UBE2V2 UBTF UFL1 UGDH UQCRC1 UQCRC2 USP5 VAMP8 VAPA VARS1 VASP VAT1 VCAN VCL VCP VDAC2 VIM VTN VWF WARS1 WAS WASF2 WDR1 WFS1 WIPF1 XRCC5 XRCC6 XRN2 YARS1 YBX1 YBX2 YLPM1 YWHAB YWHAE YWHAG YWHAH YWHAZ ZC3H18 ZC3H4 ZC3HAV1 ZNF207 ZNF512 ZYX
Column: mmc5.xlsx-Matrix-filtered-Gene_names
Caption: four defined groups (2 of 3 valid values), 1,005 proteins were obtained (Figure 1B; **Data S1**)  Data S1. List of proteins identified by shotgun proteomics in sentinel nodes and normal tissue, related to Figure 1B

Genes (23): AZU1 BPI CD74 DDX42 ELANE EPPK1 FERMT3 FLII FLOT1 FLYWCH2 GOLGA2 GOLM1 IL16 IQGAP2 ITGAM LCN2 MMP9 OGDH PADI4 PAXX PTPRC RNASE2 STK4
Column: mmc3.xlsx-Feuil1-Unnamed_1
Caption: 44 proteins more represented in tumor tissue and 47 in normal tissue (Figure 2C; **Table S3**)  Table S3. Specific identified proteins found in each group (i.e., from normal endometrial tissue to grades I–III EC) after shotgun proteomics, related to Figure 3D

Genes (12): ACP1 CORO7-PAM16 FARSA GNB2 KARS1 MCM6 MOGS NUP210 PSMC6 PTGES3 SMARCA4 TARS1
Column: mmc3.xlsx-Feuil1-Unnamed_4

Genes (18): APOA2 ARPC2 CCAR1 CD248 EWSR1 FH HCFC1 LRPAP1 MYO18A NOTUM P4HA2 PDAP1 PLAA PSMA3 PSMC4 SNRPD2 VDAC2 YBX2
Column: mmc3.xlsx-Feuil1-Unnamed_7

Paper: PMC8233695
